Paper: PMC11258828
Gene lists read by software from the paper's tables and supplementary files (Rummagene). Names were converted to human gene symbols, whatever the organism studied; row order is not kept.

Column: main.nxml-Table_I-Gene_refGene
Genes (79): ADAM12, AGPAT2, AIM2, AMACR, APBB1, APOB, ASTE1, ATAD2B, BRWD1, C8orf48, CBL, CCDC150, CCT6B, CHKB, CLDN23, COMMD8, CROT, CRYGD, DHX37, DOC2A, DOCK9, E2F4, EFCAB5, ELAC2, FGFRL1, FOXJ2, FPR3, GPATCH2, HDAC5, HIRIP3, HMCN2, HROB, IDUA, IYD, KIAA1217, KIAA2012, KRT8, KRT9, LRCOL1, LTBP1, LTN1, MAP3K1, MAP3K4, MED12, MED15, MICALL2, NAT1, NDUFS4, NUP43, OR52H1, OR7E24, PDLIM7, PDZD2, PER2, PITPNM1, POTEH, PPP1R2, PRAG1, PZP, RAD51D, RASA2, RBM5, RNF145, RTN1, RUNX1, SLC9A8, SLFN11, SNTB1, SUPT6H, TGFBR2, TSKU, TSLIG3A, TSLIG3C, TSPOAP1, TTBK1, WWP2, ZFHX3, ZNF384, ZNF727
